Source: Rummagene, which extracts columns of genes from supplementary tables. Genes are given as human symbols even where the study used another organism, and not in the table's order.

Genes (15): ACADM ACOX1 ACTB ATF6 CCL2 CIDEA DGAT1 G6PC1 HSPA5 PPARA PPARGC1A SCD SREBF1 TNF XBP1
Column: IJE2021-9178616.nxml--Gene_name
Caption: 1 (XBP1), heat shock protein 5 (HSPA5), and glucose-6-phosphatase catalytic subunit (G6PC) was analyzed (**Table 1**)  Primer list of real-time PCRACTBSCD1SREBP1DGAT1CIDEAACOX1PPARAACADMPPARGC1ACCL2TNFATF6XBP1HSPA5G6PC

Paper: PMC7834799
